Gene lists read by software from the paper's tables and supplementary files (Rummagene). Names were converted to human gene symbols, whatever the organism studied; row order is not kept.

Genes (1974): TXNRD1 MPST RPS21 H4C1 IGF2BP2 KLC1 PAIP2 SPTAN1 CAPG INF2 ACTR1B USP7 ATP5F1B MATR3 ACP1 LGMN SMC1A IL1RN HADHB PRCP OAS1 GALM SH3BGRL PLSCR1 PIP4P1 TIMM50 MYBBP1A RPS29 DCTN1 NRBP1 COMMD5 RAB27A CCT5 IFIT3 APOD REEP5 PDLIM5 PA2G4 SERPINB1 RNASET2 APMAP HNRNPK NOP56 TOR1B SNU13 NAGK PRXL2A HPS6 RBMXL1 NDUFS6 SPTBN1 WARS1 RPS28 RPS18 ASAH1 NSUN2 ALDH2 MGAT1 PNPO GSTK1 ACOT1 TPI1 FDX1 STAB1 IDE SF3B3 UGGT1 PSMC6 GLRX5 IFIT2 PATJ GBP7 PTPA RAB8A ILK BAG1 CYP27A1 STAT5B LACTB GIMAP8 PRPF8 DOP1B PPP1R12A PREX1 NPM1 PRPF40A PPP2R3C FLOT1 DDX39A ALYREF SNX1 APBB1IP RPRD1B PRDX3 TCIRG1 GNG5 EIF4G1 ECI1 FDPS ANXA6 DOCK1 ATP6V1G1 SQLE COMT PTK2B TES HM13 EEF1D DNASE2 MOGS CES1 DDAH2 RAN EIF2S2 FCAR PFKP A1BG PSME2 SLC25A24 TRPM1 KYNU HSPA4 TPR LRRFIP1 OAS2 ATP5ME EIF6 HK1 ADSS2 TOMM22 H2BC11 RPL14 CLIC4 COG1 TTC13 SCFD1 SH3BGRL3 TSPO TPRKB ARL6IP5 TRAPPC3 SUMO2 SNRPD2 WDFY4 MYL12B ERO1A CCT7 HLA-DRA SPG21 DCD ACO2 SDSL NDUFA7 VDAC2 NUP62 RPL15 PSMA4 IAH1 COX6A1 ILF3 MICAL1 UNC93B1 ABRACL HNRNPD AARS1 MARCKS VPS37A FHOD1 HNRNPA3 ANXA1 ALG1 CUL3 ARHGEF6 EIF4G2 AQP9 FH HSP90AA1 TPP2 FGR AMDHD2 CPSF2 BCAT1 SRSF3 DNPH1 TFRC SPR RPS27 UBA6 HLA-DMB UBA52 GPNMB GGH CSE1L HMGCL UBE2V1 TXNRD2 OGDH RAB3GAP2 THOP1 GART SUMF2 CORO1A RPS13 ZYX ARL1 NME2 BLVRB FAF1 TOP2B GPSM3 APEH APOA2 HEXA PSTPIP1 CTSC APOL3 LYN PRDX1 PPA2 ARHGAP17 COLGALT1 PSMB7 MGST2 COA3 RIC8A RPL4 MT-CO2 THUMPD1 PSMD8 NT5C NFKB2 ISG15 EIF3CL GMPPB ACP5 RAC1 GIMAP4 AP3M1 HADHA SCRN3 RANBP1 RARS1 IFI30 CSK AGO4 MLEC MTPN HDAC2 RPL31 RPL7A YWHAG DYNLT1 RRBP1 RIN3 EIF1AY XPO1 RPL18 H1-3 DYNC1LI1 DOK2 JPT1 ORM1 VPS4B LOC102724594 ITGA5 IARS2 SCYL2 CBX1 ATIC IST1 PIN1 EIF2S1 CA2 ALDOC TIGAR GMPPA SNX18 CLTB NDUFA8 SIPA1 TUBB4B PLEKHO2 CHD3 CLIC1 VIM GALK1 LRRC59 PML TGM2 PRAM1 PFDN6 CTSL GMIP PPID FUOM SNAP23 KPNA1 CORO7 SNX6 DRG2 RPS11 RPL30 ELOB HNRNPH3 TIAL1 RBBP5 TIGD5 CALR PSMA6 NAP1L1 PDIA3 PIP4K2A GDI1 PARK7 DDX1 ALDH9A1 PRKCB NPEPPS AIF1 TRAP1 ASAP1 PRDM4 TF RRAGC PLEK COPS4 SNRPD3 SKP1 TMA7 PYGL NCSTN RPS7 PLCG2 GCHFR HNRNPF SRSF11 RBM15 TXN LYZ LINS1 TMEM205 RACK1 ANKRD44 HSPD1 IGSF6 CALU SNRPB SLIRP PCYOX1 PSME1 SPN UFC1 AIP DDOST CRIP1 NARS1 ASMTL IPO7 SOAT1 UBQLN1 SLC35F6 PICALM IDH1 COPA RNF185 LGALS9 TUBB6 RRP9 WDR5 PAPOLA NEK9 PIR CNBP POR APOL2 ERBIN EFTUD2 FERMT3 RPS15 COX7A2 HIBADH NPL PBDC1 ALDOA TANK GNAI2 FMNL1 DNAJA1 THRAP3 SCAMP2 HSPB1 PSMB4 CAPNS1 PCNA DPM1 RHEB GLYR1 RTCA TOR1AIP1 NDRG2 RBM14 ARHGDIB PEF1 MAP2K3 ACP2 ARHGAP30 CAPZA1 GALE PGM2L1 MATN4 IGF2R EIF4B PARP9 PRP4K LMNB1 SLC2A14 TOMM40 PTPN1 TMEM109 SNX17 SCP2 CD99 STK25 APOBEC3A GLUD1 SRSF2 COPS6 TM9SF3 SIGLEC9 RPS15A GBP5 SAP18 ACADVL SNRNP70 UBQLN2 IDO1 SAE1 RPS17 NME1 PSMC1 ARPC1B CSTB HSPA9 AP3B1 BCAS2 TPP1 RAP2B OPA1 FKBP15 PRPF6 AP1M1 PDCD6IP RAPGEF1 ELMO1 SNX5 NUMA1 SIRPA CRLF3 NAA15 USO1 RPL5 COMMD1 SBSN ARL8A GCLC PSMD14 SERPINA1 FGD2 PRPSAP2 ARHGDIA COX7B PIGS CNN2 ACOT13 SPTLC1 RBM25 H2AC21 USP15 AP2A1 TBC1D2 RBM12B STAG2 STAT2 PRPS2 TRAFD1 GLS CRYL1 PTPRC SHMT1 MDH1 MAPK1 STMN1 ACBD3 MYG1 ACAT1 YARS1 FMR1 ALDH16A1 GNB4 TCP1 STRAP GET4 PDIA6 ABHD12 LAMTOR1 LGALS1 H3C15 SDHA EIF4E AHNAK PSMD5 AKT1 RPS14 SLC39A7 LMAN2 DOCK2 PYCARD HK2 GSN RPL18A STX12 CD180 TGFBI ARF4 FNBP1 GNB2 PLCB2 AFM CSTF3 U2AF2 ENG EIF5 DDRGK1 AMPD3 LAMP2 PSMD2 SRP68 PRKCSH LASP1 RAP1B ATP6V1H PPP3R1 NUCLEOLIN OXCT1 PPP2R1A SSR1 SEC61A1 REXO2 DEK RBBP4 PXN SCARB2 PPP1R3D RPS6KA3 RPL12 RPL6 SRC PGK1 CMPK1 TUBA1C ATP2A2 AKR7A2 CDC42 VN1R3 DOK3 CTSB HP PHGDH LMAN1 ADPRS CBX3 ARF5 LSM7 PGLS DAZAP1 LYPLA1 IMMT RBM7 ALDH3A2 RPS23 RPL22 BICDL1 SCYL1 SMARCA1 ITGB1 PHB2 PECAM1 PSMB3 RHOC LDHA CTSZ CNOT1 USP14 TOR3A SNTB1 ME2 VCP CSRP1 RPS19 AP2A2 LSM8 HNRNPUL1 LETM1 CD74 MAP1S TAP2 SSBP1 MVP XPO7 NOL11 BRK1 VCPIP1 PDHA1 GORASP2 HVCN1 G6PD MPV17 SLC25A3 SNRPA COTL1 RPL11 HMGB1 EEA1 PSMD12 AK3 ABCF2 AK2 SLC25A5 TXNDC12 EVI2B UQCRFS1 ENOPH1 RAB14 ELAVL1 RPLP2 VAC14 STAT1 PDP1 TLR2 NRGN VARS1 VPS35L HMOX2 GSS CCT8 YWHAB NUCB2 TIPE2 TAP1 UTRN MT-ATP6 DHX15 PSMC5 TPM4 SHMT2 MGST1 SF3B4 KTN1 TMT1A CTSH ECPAS RCN2 ATP5PO CCT2 PIK3AP1 OTC SNRNP200 GMPR2 MTA1 CAD ACTR2 VPS25 CSDE1 PDE12 CHP1 TMOD3 GRB2 CYB5R1 KRT14 DENND4B ICAM1 IFI16 RCC2 CLIP1 COX4I1 RAP1A F13A1 GSDME MYO1E COPZ1 SQSTM1 NUBP2 NONO STXBP3 SUB1 PCBP1 NDUFS1 RPL17 WAS PPIF ARHGAP25 HNRNPU DOCK8 RPA1 HMGN1 USP9X UBE2N SAMHD1 PFN1 CRABP2 UCHL1 PSMD13 ATP5F1A EIF4A3 OPTN NUDT21 TBCB IARS1 BROX SULT1A1 DERA EXOC1 MRPL12 TMEM43 CDV3 AIFM1 HLA-DQA1 RPL36A CHMP4A P4HB PSMB1 MCTS1 PAFAH1B1 EIF3E PPP1R9B RAP1GDS1 TM9SF2 C5AR1 EMC1 HSPH1 CAB39 PRXL2B BLVRA MRPL28 HDHD5 VPS16 ME1 RPL24 ARHGAP45 NANS MYOF CCT3 XRCC5 CPM SUGT1 GDI2 STING1 ADRM1 MSH6 TIMM44 SLAMF8 CCDC93 ARSA APOC3 ITPA PI4K2A RPS10 CYBA CHMP7 CAT VPS18 FTL ITGAX PTPRE YWHAQ ENDOD1 LCP2 CTSD HNRNPUL2 BRAT1 WASHC4 EZR ANP32B NCALD MYO5A RSU1 WASHC5 SACM1L PUM1 SORD CS CTSS TXNDC5 PC SAR1B BYSL H3C1 PRKAR2A ARHGAP9 COPS2 GET3 KNG1 ALDH1A2 HARS1 HSPE1 HNRNPA1 UBE2K RAB11B EIF5A RABGGTA SLC27A3 FCHO2 BZW1 DYNLL2 STXBP2 NADK MAN2B1 PHB1 VPS26C TOM1 TM9SF4 PLBD2 PARP14 SCPEP1 CNDP2 PLAA HK3 LARS1 SLFN5 OLA1 PDCD6 PSMD6 SLC25A1 CANX RTN1 MAT2B PRKDC GOSR1 HAGH PARVG EIF2S3 GSTP1 FLNB RPL13 RHOG GMFG RSAD2 ATG7 HAAO ARHGAP18 HSPA8 NIT1 YWHAZ SNCA OSTF1 CHMP4B PGP GSTZ1 SARS2 TUBB2A LAMTOR3 PAICS NOMO2 NSFL1C ESYT1 DDX3X ARF6 HBA1 PSMB6 TWF2 GABARAP TALDO1 ACTR3 HLA-DPA1 RABGAP1L DTX3L DNAJB2 TUBB ATP6V1A LYPLA2 ACOX1 TRIM56 DIAPH1 TMED9 RPS4X SSR2 TYMP RPS3 NUP54 FUCA1 SAR1A CD47 RPS2 CACYBP RALB NDUFA13 PSMA3 HADH GAK MDH2 ANXA11 ACSL3 GNA11 ADI1 EHD4 PDXDC1 NUTF2 PPIB STX7 NACA SUN2 TUBA4A DRG1 QKI GM2A AIMP1 ARPC2 TMED5 TRIM28 PPP6C ETHE1 RPS12 PARP10 INPP5D EPB41L3 ACSL1 EIF4H ATP2B1 H2AZ1 RPS25 GBP2 BIN2 KPNB1 EHD1 KHDRBS1 UBXN6 CISD1 DNM1L FASN MPP1 SERBP1 GLRX VASP BCAP31 RPL34 HDHD2 MYL6 SH3BP1 NCF4 NAA10 EIF3A FCER1G GSTM3 SEC61B PSMA1 LAP3 PSPC1 ERLIN2 PYGB ELANE WASF2 NCF2 PRRC1 LAMTOR2 RAB3D TLN1 OXSR1 HSD17B10 HCK EIF2AK2 CYBB SGTA PPIL3 UBE2D3 MSH2 CTSA EEF1A1 AZU1 IMPDH1 PMM2 GSTO1 TMSB10 ALB RUVBL1 ACADS HSP90AB1 BTF3 LACTB2 BASP1 ALDH3B1 MTHFD1 GBA1 RPSA EWSR1 MGLL DPP3 RHOA HINT1 GBP1 VDAC3 ACAA2 ATP5PF LDHB SF3B6 PTPN18 ANP32E SEC24C UNC45A FAM186A TNPO1 CBR1 EEF2 RPL32 VAPA CCT4 RIGI UBA1 FKBP5 FBP1 LRG1 SNX2 FABP4 LRPAP1 HSP90B1 DPP9 ROCK1 IPO11 FAM120A SLC37A2 DDB1 GPX4 AIMP2 TTLL12 NAIP NSF GGA1 STIP1 EPB41L2 ADA2 PLXNC1 UBAP2L RPN2 DDX19B RPL26 THEMIS2 ABCE1 PPP1R14B VPS37B DARS1 PGD ANXA4 UPP1 XPNPEP1 STK24 MESD CPNE1 UNC13D HSPA5 YLPM1 RPS8 NDUFB10 SP100 TPD52L2 USP4 RAB3GAP1 ITGB2 GYG1 EPRS1 H3-3A S100A10 NAMPT PFDN5 DNAJC8 NDUFB4 PRDX6 EIF3I TIMCC YWHAH TARDBP SYMPK KARS1 HLA-DPB1 APOBR NMNAT1 VPS41 GSPT1 PSMB10 RAB1A PDXK GNPDA1 HSD17B12 COXFA4L3 PCBP2 RPL10A SMU1 ERP44 RPS3A S100A11 DCXR UPF1 AFG3L2 TRIM25 RCN1 EPB41 RAD50 ATP5MG SFPQ CYFIP1 BKGD CD14 GOT2 ACAD9 DAB2 USP5 MAGOHB WDR1 TMEM167A NIBAN1 HNRNPR MX1 SRSF1 SNRPD1 HLA-DRB1 PCK2 RPL35A TMX1 CDK5RAP3 TBL2 RPL7 MX2 ADK ECHS1 ANXA2 MANF H2BC12 ERAP2 NIT2 AHSG ATAD3A NDUFS3 RBM39 SNRPA1 SUCLG1 NAPA GIMAP1 TMX3 SF3B1 PLPBP RENBP YWHAE MSN RPL23A MMS19 HNRNPAB MIEN1 PTGR1 PAPSS1 RAB31 COMMD10 ACSL4 RPA2 ATL3 TMSB4X ENO1 FKBP2 BID ACIN1 ARPC3 SURF4 ARHGEF2 ATG3 OGT VAT1 MYO1G CALM1 CZIB PITHD1 SERPINB2 VPS13C FBP2 HS1BP3 RPL13A TXNL1 SQOR EIF3H CKAP4 OGFR ARHGEF1 PARVB COX5B MACROH2A1 UQCRH LSM14A PTMS PNP COPE ATOX1 ARAP1 PPP1R18 CD163 ACLY RAB5C ATP5PD SEC31A NIBAN2 SRSF10 VPS50 RPL37 RAB10 NUP210 BST1 NECAP2 RALA HDGF PGAM1 HBS1L SERPINB8 MTX1 PCMT1 BIN1 RPS5 DNAJB11 RAB32 AHCY COMMD3 NDUFA5 TMEM33 TSNAX GMFB GNG10 DDI2 DNAJB1 DAD1 NIPSNAP2 NUCKS1 MAD1L1 EFHD2 IGBP1 PPIP5K1 CLTA HPRT1 GRPEL1 ELOC CAMK1 MAP2K2 PTMA GSTM1 GPI FKBP4 UQCRB TNPO3 MAPRE1 GFM1 RDX SERPINH1 SNRPE ATP6AP1 PLP2 SPCS3 MYDGF PPM1F GPX1 AKR1B1 SND1 RBM8A MRPL44 HDLBP DDT SLC36A2 RNH1 TMED2 HERC4 IFI35 RAB2A KCTD12 HNRNPM ACADM COPB1 UBA2 MYH9 GUSB LRRC47 UGP2 ACOT9 TAPBP PREP TMED7 SET SH3GL1 HMGB2 NDUFA10 EIF2A RAB18 RPS9 SRRM1 LGALS3 ESYT2 MAPK14 UBE2I HLA-DRB5 PEA15 TNFAIP2 F8A1 NUP107 GLRX3 LIPA DPM3 LONP1 PCNP DPYSL2 HLA-A MYO1F FBL ACSF2 STOML2 UMPS CPPED1 VDAC1 RAB8B HEBP1 CORO1C ATP5IF1 CCT6A DAP COX6B1 CARHSP1 FGL2 AP3D1 CORO1B SPTLC2 DNAJA2 SDCBP PUF60 MYO9B CCAR2 PDHB ECHDC1 PSMD10 DHRS4 NCK1 FYB1 WDR81 EIF3F ARF3 EIF4A2 TBCA SKAP2 FOXK1 EVL PAK2 GOLGA2 NLN SRP72 EDC4 NNT HEXB ATP5F1D LMNA KIF5B PRMT1 ACO1 TOMM70 ABR ANXA7 UBL5 SNX3 POLR2A AHCYL2 CAPN2 CYRIB ELMO2 PSMD9 RAD23B APAF1 ITCH ST13 HPX RCSD1 SSR4 PHPT1 BSG APOH PPP1R7 DHRS9 ATP6V1F DDX6 ATP7B ISOC1 ATP6V1B2 AGPS GAA AP2B1 ESD RPL3 FABP3 AP1G1 S100A4 SAFB2 GSDMD PPP3CB PSAP CTNNBL1 PLXNB2 METAP2 G3BP1 GLUL PSMD7 SERPINB6 RPL38 GCA HNRNPA0 ANP32A TMED10 ETFA NCKAP1L NCEH1 RALY FCN1 LPXN RPS20 PRKCH GRK2 AGAP3 ATP5MF HNRNPH2 CFL1 TCEAL3 CRKL SMARCC2 CPNE3 PDCD5 MAP7D1 SNX8 PRKAG1 ARCN1 CYP2S1 MAT2A LRP1 DARS2 TPT1 ATM KRT16 DBNL DPY30 SLC3A2 DDX5 ERH ACTN1 SHTN1 HLA-DMA RAB7A HSPA1B PFDN2 HOOK3 SRSF6 SRPRB PCYT1A PPM1G CUTA CAPZB HBB MRPS2 PLOD1 GBE1 H1-5 COMMD4 EML4 PSMA2 DNAJC3 GCN1 KPNA4 ACSS2 CAMK2D PLEC PRKACA COPG1 PABPC1 RPL23 PLD3 ATP6V0A1 PPP2R2A MRPS27 EIF3D NUP160 UBR4 LAIR1 RPN1 DECR1 ARFGEF1 HIBCH MICU1 BOLA2 SULT1A4 ATP6V1E1 SFXN3 CPT1A HMGN2 DHX9 EIF3B AKR1A1 LARP1 NDUFS2 CP DPP7 LSP1 ITGAL MAPRE2 LAMP1 TMPO ATP5F1C DOCK5 PPA1 LGALS3BP PFKL NUP98 GBP4 SMC3 TPM3 ATP6V1D STOM RAB1B DOCK11 GMDS INTS3 CD44 PSMD11 INS-IGF2 MRPL15 CCDC88A ERLIN1 TUFM HNRNPL FARSA ABI1 PIK3CB PPP1CA COPB2 MBOAT7 ARRB1 ACAA1 CAND1 ACTR1A RAB5B CTSG WIPF1 PDIA4 ARL8B SP3 ANPEP NPEPL1 RPL28 PSMC4 PACSIN2 SEC23B GLA EPHX1 RPS6 CCDC22 MRC1 BPNT1 H1-0 NUCB1 EIF3K CTBP1 ACAT2 PGM1 RBMX MAPKAPK3 AP1B1 CYB5R3 HNRNPH1 STAT5A NPLOC4 NDUFA9 IDI1 BANF1 RPS27A IQGAP2 WDFY1 MAP4 IMPDH2 STK10 IQGAP1 TKT UBE2L6 PAFAH1B2 HNRNPA2B1 SDS YBX1 M6PR PLEKHG4 GBF1 ATP5PB RPLP0 RNF20 SEC22B UFM1 ETFB TRIM3 ANKRD17 VPS52 DOCK10 IDH3B CAP1 VAV1 MGST3 ECH1 RPLP1 B2M ARPC5 LTF HTT TTR DLD GNS ETF1 IFIT1 SUCLA2 SNX12 ATP6V0D1 SDF2L1 VCL JAK1 HAVCR2 RPA3 RPS24 SPI1 SRSF7 MTAP HINT2 FKBP8 GLOD4 CLTC APLP2 PRKCD GPD2 PSMD3 ACTC1 DDX39B BAG6 KCMF1 IL4I1 CDC37 CNPY2 APRT TLR8 MNDA PEPD PKM OTUB1 MCM7 SYK PSMB9 ATP1A1 RPS26 CD48 SEC23A CAST CRYZ CHI3L1 PCM1 SKIC2 HCLS1 UAP1L1 BTF3L4 IPO5 EHBP1L1 RTN4 FSCN1 FIS1 GLG1 STK4 VTA1 KHSRP ADH5 CNPY3 SPCS2 CASP1 SDHB C1QBP ERP29 MIF ANXA5 LUC7L2 DYNC1H1 OCIAD1 FAH LCP1 S100A9 RNPEP PRDX5 RPL19 ABCB7 PSMD1 DNM2 GNB1 BAG5 KCNAB2 HMBS ADAR TRA2B NHERF1 KIF13B APOE GNAI3 NAPRT EIF3M EIF3J PABPC4 SYAP1 BMPR1A THOC6 PPP2CA TBC1D9B TAGLN2 GLB1 EIF5B PPIA VAMP8 CC2D1B MMP9 KRT2 CHCHD3 PEBP1 DENND4C CLASP1 ERAP1 PLIN3 UQCRC1 TRIP12 PSMC3 ICAM3 LRPPRC SF1 SAMD9 FES CD9 TXNDC17 FUBP1 LHPP GFPT1 AZGP1 MT1G SERPINB9 DCUN1D1 LRRK2 CPT2 ACTN4 MCCC2 SLC2A6 ITGAM EDF1 DLST GIT2 KRT6B GNAS EMD SNX27 FLNA PRKAR1A MAP2K1 DYNC1I2 CD81 RRP12 MPO FNTA COPG2 HNRNPDL RNF213 ACTB ACTL6A SSR3 MCM3 SWAP70 DHRS7 NPC1 PSMC2 DDX17 ARHGAP1 SRI SNX31 GAPDH DHCR24 COX6C LZIC GLIPR2 MYO1C ALOX5 GRHPR S100A6 EIF3L DYNLL1 APEX1 CLINT1 FBXO7 ILF2 PTGES3 GK ALDH1A1 SOD2 CSTA ATP5MK ARPC4 TBXAS1 CUL1 PMPCB RAB11FIP1 MCU MDP1 TOLLIP ABHD10 PIK3R5 CNP DSTN DCK NAP1L4 H2AC7 CYCS LRRC25 PPP6R1 ATAD1 BCS1L HNMT NCBP1 CAPZA2 GLO1 API5 UFL1 ATP6V1C1 SLC25A6 DLAT PRDX4 HACL2 GSR RPL9 CLPTM1 HYOU1 HLA-DQB1 GANAB DNAJC13 PLOD3 RPL35 TARS1 DCTN2 RBM47 S100A8 CPVL BUB3 TRIM21 TTYH3 PI4KA PTPN12 VPS29 FLII DBI CMPK2 SSB STT3A CAPN1 MTREX FABP5 RPL8 HLA-B SKIC8 COPS7A NDUFB9 CIAO2A CD36 PLIN2 RAB6A NLRC4 RAC2 SRP9 FXR1 RPS16 XRCC6 FKBP1A UQCRC2 LTA4H CETN2 STAT3 ASPH KIAA0930 LMNB2 STAT6 EIF4A1 RPL21 PIK3CG NAGLU HSD17B4 CERT1 DDX46 IDH3A COX5A ZRANB2 SYPL1 RPL27A GOLIM4 PSMB2 ARHGAP4 VPS26A RP2 PRLR HNRNPC HGS LILRB1 ARFIP1 PRPF19 IDH2 GATD3 GOLGA3 PSMA5 MYO18A MEMO1 CXorf38 CD59 DYNLRB2 MRPL49 TSLIG3B VPS35 PLBD1 EEF1B2 PTBP1 RTRAF CAPRIN1 SRP14 PSMB8 STX11 SF3A3 ATP1B3 KRT5 GNA13 PSMA7 PGRMC1 NPC2 VPS33A HLA-DRB4 GOLPH3 HTATIP2 UBE2L3 NDUFAB1 SLC15A3 PPIG FTH1 SYNCRIP PIK3R4 ALDH4A1 NIPSNAP3A SUCLG2 KPNA3 NSDHL RPL10 ALOX5AP MIOS PGM2 RRAGA COMMD8 DUSP3 HUWE1 NMT1 LIMS1 COX7C MRPS35 PTPN6 TNS3 OSBP RUFY1 TUBA1A DCPH1 MOB3A AGFG1 G3BP2 EEF1G RECQL
Column: mmc2.xlsx-Proteins-Unnamed_3
Caption: Figure 4C represents 1,993 proteins detected (the full list of targets is shown in **Table S1**)  Table S1. Proteome from Monocytes Latently Infected with TB40E-SV40-GFP

Paper: PMC6352302
